Paper: PMC8886152
Gene lists read by software from the paper's tables and supplementary files (Rummagene). Names were converted to human gene symbols, whatever the organism studied; row order is not kept.

Column: ijgm-15-2101.nxml--Unnamed_0; ijgm-15-2101.nxml--Genes
Caption: 4, low expression of SLC1A1, SLC1A2, SLC1A4 and SLC1A7 showed poorer OS, while high SLC1A**5**  The Relationship Between SLC1A Family Genes and OS in Surgery Methods of LUAD PatientsSLC1A1SLC1A2SLC1A3SLC1A4SLC1A5SLC1A6SLC1A7
Genes (7): SLC1A1, SLC1A2, SLC1A3, SLC1A4, SLC1A5, SLC1A6, SLC1A7
